Paper: PMC12585320
Gene lists read by software from the paper's tables and supplementary files (Rummagene). Names were converted to human gene symbols, whatever the organism studied; row order is not kept.

Column: CAM4-14-e71346-s001.docx-0-Gene
Genes (11): NTRK1 PALB2 BRCA2 BRCA1 KRAS NTRK2 TP53 NRG1 BRAF NTRK3 MTAP
